Paper: PMC4927907
Source: Rummagene, which extracts columns of genes from supplementary tables. Genes are given as human symbols even where the study used another organism, and not in the table's order.

Column: jpd-6-jpd150737-s001.docx-5-Target_gene_official_name
Caption: University of Miami for RNA analysis. The UW CSF data dictionary is shown in **Supplementary Table 1**  Supplementary Material  Click here for additional data file
Genes (16): BMP7, CCR3, DNMT1, EZH2, LCK, LPAR1, LRRK2, MAPK11, NDUFV2, NGF, PARK7, PTPRC, SCN9A, SNCA, SSTR5, UBC

Column: jpd-6-jpd150737.nxml--Official_gene
Caption: the two groups was validated in 13 out of 17 transcripts (76%) by qRT-PCR (**Table 2**)  Quantitative real time PCR (qRT-PCR) validation of RNA-seq datasymbolUBCSSTR5MAPK11PTPRCPARK7NDUFV2LRRK2LPAR1EZH2DNMT1CCR3BMP7AL356309.1AC010127.3RP3-467N11.1RP5-1051H14.2CTD-2066L21.2
Genes (12): BMP7, CCR3, DNMT1, EZH2, LPAR1, LRRK2, MAPK11, NDUFV2, PARK7, PTPRC, SSTR5, UBC
